Paper: PMC10908634
Gene lists read by software from the paper's tables and supplementary files (Rummagene). Names were converted to human gene symbols, whatever the organism studied; row order is not kept.

Column: 262_2024_3658_MOESM2_ESM.docx-0-Gene
Genes (6): CYP2W1 GDE1 PTPN6 PTTG1IP SEC61G TRIP6
